Gene lists read by software from the paper's tables and supplementary files (Rummagene). Names were converted to human gene symbols, whatever the organism studied; row order is not kept.

Genes (595): SYNGAP1, AVP, UBR5, UTF1, SLC6A6, TDRD6, SYT1, NUDT21, PIGH, SPPL3, SLC22A12, TNPO2, SLC11A1, CDC40, SALL4, TENT4A, SRGAP2C, PDE5A, SPTBN4, SERPINB5, CCL3L3, PTPRO, SERPINF1, BAP1, RHOT2, SEC24B, SELENON, PIK3CA, ADSL, SUSD4, EDC3, INPP5A, ADAMTS13, RAB11A, GABRA5, HOXD11, BATF3, RPTOR, NRG3, ERC2, CDKN1A, FLNA, MAP2K6, TRAF6, SLC35C1, ADRA2A, STAM, EIF4ENIF1, ENKD1, RXRG, NDEL1, PDGFRL, CD55, BIRC7, USP31, IGFBP2, CNTN2, TESC, PSMD4, PTGER4, NTS, CEP63, GAL3ST3, DDX52, FUT2, ANXA1, HDAC8, TEAD3, GSN, AMOTL1, CD300A, LOXL2, MAPK4, WDR75, PIDD1, ADK, DYRK1A, MAGOHB, EPX, CD4, TRPV4, FOXF2, SHROOM3, PTK2, PVR, ITPA, GRIK2, SEMA3G, SCN4B, SPATA31D4, PKIB, CST7, DHX9, SERPINI2, PECAM1, DNAJA3, LYN, TGFBI, ASPM, AWAT2, EOMES, SFRP5, ANXA5, GHRL, IFITM1, MYL10, DLEC1, PTGS2, PHLDA3, SRP14, BRSK1, CHMP3, MARK2, OCA2, GABRB3, MEF2D, RAPGEF1, SOD1, DUSP16, ACTL6A, ATOH1, C2CD3, NHERF1, PACRG, SCN9A, SERPINA4, VAMP3, ACSL3, ATF5, SMYD3, CTDNEP1, KIF18A, IL2, DDB1, MMRN1, RAB29, GOLGA2, OR7C2, AP1S2, SOX13, CTRB2, CD36, NRP1, SMARCA4, RPS6KA5, MRPL16, KIF5C, SNRPF, FGFR2, PLA2G1B, PHOSPHO1, ATM, LAMTOR5, PPARGC1A, PLEKHO1, PPARGC1B, RASA3, TMEM225, OR4M1, FMOD, IL11RA, IFIH1, TPI1, TMEM175, WRN, VPS37D, DDX4, NOP56, PEX11G, ACO1, SPAG5, RPL18A, TRPM7, NUP153, SHPK, SOCS3, FEZF2, SERPINF2, CDK5, AP2A2, CCPG1, EIF2AK4, MACF1, KCNC3, PADI1, SURF4, PRPF40B, PPP1R14A, ANXA2, IDE, PDC, LILRA6, SLC22A16, TRPV2, ACOD1, E2F1, WIPF1, ATP7B, SNU13, TMEM178A, TRPC4, SCN1B, PRKCI, PLA2G4A, PIH1D1, PRMT2, MRM1, KISS1, FLG, VPS4B, CDK5R1, ALDH3A1, SLC12A4, CRTAC1, KLK4, SFTPD, AKT1, NKX3-2, H3C7, MFGE8, CHAC1, IL27RA, NFKBIB, E4F1, GOLPH3L, HMGXB3, FLRT3, PTPRD, PTAFR, PSMD1, SPAST, UCKL1, CEBPB, NLRP12, H2BC9, OR10T2, GMFG, MAP2K2, SNAI3, KEL, CD81, PSMB4, SSTR3, ANAPC7, FOS, PREX2, PAK1IP1, HCK, LEF1, MAPKAPK2, ARHGAP10, DNAH12, EXPH5, KAT2A, FBXO6, VDR, KCNC1, TSC1, STN1, RBFOX2, MRPS18A, PKM, UBE2U, ERBB4, HILPDA, RAB15, RAB40A, MECP2, SLC16A1, TEX10, MAPK7, ANXA6, PDE2A, HYAL4, CLEC10A, MIP, ERBB3, COX11, KNSTRN, NHLH2, PID1, ERO1B, PPIH, TBC1D17, NKD1, APP, P2RY1, ARL6, GAB1, SARM1, KPNA6, FGFR1, ACOT12, ATP13A2, IL23A, FOXA1, P2RY11, DBNL, SNX33, ATP6V1F, PRKD1, ABRA, FBXO4, SAV1, ZBTB1, PRRX1, CREBRF, MAD2L2, TYMS, DCC, PIGX, NRK, TTC8, FGFR3, PTPRF, SYT2, LIG1, SEMA6B, WBP11, ESR1, PPP1R12A, AUNIP, ADAR, PIK3C3, HPN, H2AJ, IPO5, SRGAP1, APOC3, FGF4, IFT172, EDN2, POLR3A, FAM76A, FERMT2, UBE2A, SURF1, IL18, HPS4, UBR3, CKAP2L, HYAL2, PRKN, NF1, SLAMF7, TPRG1L, CYP2C9, DLX6, NRF1, PALM, SCX, DDB2, HES1, PCCA, JCAD, DEFB123, CAVIN3, DBH, PRKCB, USP6NL, DNM2, SPDYA, CDKN2A, SERPINB13, INPP5F, SEMA3C, SIGLEC7, PRMT8, MRPL18, MAP3K8, ARK2N, POR, RHBDL1, MMP19, DLG1, SMC3, SACK1D, MRC1, UBXN8, SLC32A1, HAND1, CTSV, PARP10, SLC4A8, NECTIN1, RS1, RNPEP, DCUN1D3, TACR1, GJA10, MEN1, ZFPM1, MCM7, IFNA21, IRAK3, MTFR1, KDELR1, TBXA2R, GPX1, DDX3X, BTG2, MRPL14, UBE2L3, BATF, PTN, SLC38A7, TRIM27, DRD3, DPF2, DUSP1, COQ5, PGLS, SLC6A7, RPS20, CD34, CDCA5, NR2C2, ZC3H12A, SLC11A2, UCN2, PLCL2, SDCBP, LMX1B, NRP2, COG4, FCER1G, WNT3A, PHF12, CRYM, PPP3CB, WWTR1, CPA3, PHKA1, PIP5K1A, LTC4S, TLR5, SLC6A3, PHB1, ATP6V1C2, EIF2AK3, MTMR6, AP2M1, RPS17, TBP, H4C16, ZEB2, C8orf44-SGK3, SLC6A18, PPP2R1B, OR7A5, KCNC2, ZNF112, C8G, UBE2J1, FLNB, DAB2IP, NDNF, TUBB, WNT4, CACNG2, OR1D4, SS18L1, C3, ADGRG2, FNTA, FRYL, TXK, CDH2, NOTCH1, PIM1, CHST3, KCNH7, VPS35L, CST3, FLT3LG, YOD1, FTCD, MRAS, EDNRA, HIF1A, XCR1, ZEB1, SYN1, PARP1, SELENOI, SEMA6A, PWP2, GLI1, RB1, TICAM2, USP10, CHD5, SLC9A6, OC90, RAD51C, SRP68, LEP, SCO2, GNB3, PDE3B, RAB35, ARHGEF5, EDNRB, NUS1, GDF2, NEFL, SNX5, GTF2H5, KIF22, EPOR, SHROOM4, TMEM39A, COX18, HCAR3, SEC61A1, CCT2, IL1B, IPO4, RAB1A, RSPO1, TH, RAB7A, CNOT8, GTF2H2, COP1, OR5H1, ZC3H12D, SYK, NKX2-2, ATP7A, GLB1, TP53, MICU2, UBN1, THOC6, NR5A1, LRWD1, PPARA, F7, NIPBL, JUN, NOA1, GALNT11, DDC, TGIF1, MKNK2, ARAP3, CKS1B, DHX33, LILRB1, RNF207, CYP1A2, PIP4K2B, PKP4, FNDC3A, HMOX2, FKTN, SIRT4, EPHB2, SPAG9, OR8B8, MYLK3, FUZ, IGF1R, ZFYVE16, PTGIR, PTGES, EPB41L5, OR9Q2, GK2, NR2F2, SLC9A1, LBR, ARNT2, SLIT2, UTP18, SLC5A7, FBXO38, CX3CR1, H2AC17, SLC75A1, VAMP1, AZGP1, RAPGEF2, NDUFB8, SPTAN1, RPS29, BCL2, FBXO22, KCNIP4, NAALADL1, BDNF, COPA, NEUROD6, HMSD
Column: pone.0200003.s006.txt--Unnamed_270

Genes (591): ATP5IF1, CKS1B, IP6K2, KRTAP4-5, TGFB2, ARHGAP39, LAT, AGT, STX3, MAP4K1, NUP214, PMAIP1, CDHR1, UBC, DNM2, ANKLE2, B2M, PIN1, RBBP8, SELPLG, DCTN2, GBP6, SHANK2, RALBP1, RPL38, APOBEC3D, FYN, EXTL3, RPH3A, SELENOM, TBC1D3B, PRMT7, CTNNA1, SOX2, PRKCQ, MRPS18A, TIMM17B, DHRS2, RAPGEF2, RXRA, AEBP2, CTSK, EPPIN, FOXE1, SLC25A1, VBP1, VAV2, ST14, MCM2, STK11, PSMD9, ID4, TGFB3, CHMP4C, ALYREF, EPHB6, SERPINE2, LAMB2, NFKB2, BCL6, TGFBR3, CUL4A, TIAM1, SEMA3A, ENOX1, TLR3, VAMP7, ARRB1, HYAL1, FOXB1, NARS2, SEMA7A, PER2, SREBF2, DNAJB2, UBB, PLPP3, SNCA, SPTSSB, ARHGAP24, MTOR, NCK1, AXL, SLITRK6, NNT, B4GALT1, NCOR2, PRKAB1, PCDH17, ROCK1, IL26, DCC, ESD, OR2V2, CAV1, CEP85, SLC9C2, OR2T1, LTB4R, CCL21, GPR27, TMEM165, BRAT1, ABAT, TP63, ATP5MGL, PSME1, IGBP1, WT1, DISC1, PRKCD, PPARGC1A, PLEKHA1, SNRPG, SYT2, MYH4, TNFRSF1A, SYK, PDCD6IP, HMGN5, CLTC, GCM1, RPS27A, GEN1, EOMES, KCNQ4, MOS, MRPS17, CCNC, GPR143, ANAPC4, ABCG2, DMBT1, BID, IL18, TIMP2, OSR2, CNTF, LAYN, RAD21, BSN, FOLR2, AKAP17A, PDE6D, AGO1, PRAME, MRPS12, HLA-G, GSN, CDKN2A, CHFR, NSMCE2, SRPX, SNX6, NKX6-1, CXCL1, DMAP1, TBP, XRCC5, NPM1, DVL3, AIFM2, SMAD7, BRAF, SH2D1A, TRIM62, DVL1, GSK3A, HLA-E, RPS3, HSP90B1, GGT7, ATF3, BPNT1, AIMP1, H2AC17, ZYG11A, EPYC, IL10, DARS2, PTH, ONECUT3, TXNDC8, DCLK1, NONO, ZRANB2, MAP2K6, SLC22A8, OR5T2, ARID4A, B3GNT3, FNIP1, E2F1, CTRB1, RHOB, PRKAR2B, TMOD2, CRHR2, WFDC8, TRPA1, H2AB1, GNA13, SERPINB5, FCER2, KIF18B, SLC35D3, NR5A2, ADCY1, TRPM1, ENG, ACE, APLN, OGT, ALDH1A3, MAPK8IP2, CCN1, SPEF2, TCIRG1, CST4, MDM2, SPTAN1, PDCL3, ROGDI, THY1, BUB1B, ZNF230, DHFR, SLC9A1, ZBED3, PIGY, AP1S3, PPP1R13B, MECP2, RPS27L, FIS1, KIAA0319, CHAD, PAX6, CYP17A1, LIF, CDX1, ARHGEF2, MRPL41, PAG1, KIF2C, GSTA4, CD63, CREBBP, DCUN1D1, NKAP, NFKBIL1, HMGA2, PRDX1, BTG3, KIF5A, KLK7, SEMA4A, TRIM13, NCK2, MAP3K8, CACNA1G, CDK11A, VCAM1, SEMA3F, NEK11, SH3RF2, ZNF8, RAPGEF4, NRIP1, PDE1B, PCDHB13, DBH, HNRNPD, WNT4, MCHR1, HMGA1, PTPN6, DNASE1, KIF12, RABGGTB, DYNC1LI1, SLC1A1, PPP1R9B, CIT, LEPR, LIMK2, ATG12, CTLA4, BIN1, KIF26B, SGSM3, ROBO1, PLA2G5, RPL19, DHH, AQP9, IMPDH2, HPN, TPCN2, STRA8, SETDB2, C3AR1, BAX, PTGER3, DAXX, GNAS, APBB1, CLCN1, CHRNA7, INPP5E, LYN, KAT2B, IFI30, MC3R, SORD, USP33, FOXP2, NABP1, CASQ2, ALKBH5, ZMYND11, CDK1, GNGT1, BOP1, HFE, PIM1, PACSIN3, PTGS2, SLC29A1, CHRM1, TBK1, CD38, PTEN, KCTD13, CXCL6, MSC, MAFK, OGDHL, VPS41, ZCCHC3, PRKAR2A, USF1, MLST8, ERCC2, STXBP3, SLC12A6, IL7R, RPUSD4, PRPH, SLC16A13, AANAT, MYLK, DAGLB, KCTD1, ANGPT4, FURIN, BMP7, PPM1L, DAPK2, KRTAP27-1, NAMPT, SOX8, ENPP7, PACSIN2, LRFN3, INSL3, TSSK3, OCRL, ARL2BP, EDC3, GTF2F2, AZIN1, CLEC4D, SAP130, PSEN1, MEAF6, SMAD6, HNF4G, TNFSF11, TNF, GBP1, CD47, HACD2, FTL, SERPINB13, RANBP9, KIF15, TWIST2, RAB7A, OR8J1, SLC9D1, STAM, CEP70, CEP126, BLVRB, PLCD3, NR1H2, ADCK5, HDAC6, RPS7, STK26, WNT7A, SPDYE3, SIK1, OSBPL9, ARSH, KNG1, SQOR, LRP8, RGS2, FKBP6, AICDA, NAGLU, VAX2, H4C16, CCNE1, RELB, CLEC6A, TMEM161A, KCND2, YES1, SLC22A9, PTK6, LAMP3, ADRB2, NOTCH3, UBE2D1, ARRB2, MAL, RPL27, DEFB121, MAP3K7CL, WEE2, HSD17B4, BRINP3, NIPA1, PLA2G4A, LARS2, COL28A1, RPL12, MEGF8, RACK1, SOCS1, KCNJ4, RCC2, POU3F2, UBE2L6, RAP1A, PSMD5, PDE3B, VCP, ADCYAP1, ATP6V1B2, PRKAG1, POLR2B, CDH1, OR7C1, LTF, GRIN2B, CALHM3, NR4A2, OTOA, NDUFV2, ADAM22, KIF4A, SPTLC2, CPT1A, CPT1C, DZIP1, NDUFAB1, KREMEN1, NECTIN1, VPS4A, MAP1LC3B2, CDK5R1, FGFR1, SLC26A3, SETDB1, SLC6A11, STAG1, SLC8A2, CCDC8, FAF2, CEP170, CAPZB, MTM1, PDPK1, EIF4A3, NDNF, PANK4, INTS1, PCSK5, RING1, TFF1, RARA, ADAM17, MCFD2, CTSO, LMAN2L, RANBP2, SYP, UBD, PAX8, JAK2, SLC28A3, RAB14, MLH1, GAL3ST4, UBA6, B4GALNT2, OLFML2A, CYP2A7, TOP1, SLC6A2, CPS1, IL15, BMP3, CILP, EZH1, TRMT2A, HCRT, JAG2, EXOSC5, PRKCI, CAV2, BIRC5, SEH1L, PLOD3, NEK8, IL12A, RBX1, IL36G, EHD2, TNRC6B, HMGB1, ATP6V0A4, CHMP4B, PI15, KLF4, KCNH6, CHD2, MT3, RELA, FGF2, UNC119, SNX18, PARD3, GFRA4, FADD, TCF7, OR10A3, HAND2, PIK3CB, FMR1, CREB1, KCNA2, ISYNA1, SMPD3, SLC36A2, C1GALT1C1, ITGB3, WNT5A, TRPV4, SLC8A3, SOX9, CSPG4, MMP14, GTPBP8, ZNF326, SLC24A3, PMPCB, ERBB3, IGF2BP1, OTP, NDFIP1, RHBG, HTT, LMAN2, FANCL, APOBEC2, COX15, RDH12, PITX2, PRSS38, FXYD2, IGFBP5, GAN, TNFRSF10C, SOS1, PLCE1, OR1D2
Column: pone.0200003.s006.txt--Unnamed_271

Genes (591): ALK, SPICE1, GPAT4, EOGT, SRC, NPY, AIMP1, TRIM27, DNM3, SCRN2, HAX1, ABCA7, SPPL2B, TRPV1, SLC17A8, SYPL1, NOTCH1, SRGAP2, CCL21, PPARA, PCGF6, NR1H3, BCL2, HTR3B, KIF3C, HNRNPC, KLHL38, UBE2K, LRRC7, SERPINE2, H3C11, SIPA1L1, DIMT1, PYCARD, FAM169A, ACP3, HEY2, SERPINB3, CXCL9, CARF, UBE3A, LIPG, ITGA3, HERPUD2, ITGA2B, HAVCR2, TMED9, ABCA10, FBF1, RPL24, SERP1, SLC35G2, PLXND1, ZNF655, ACTA1, PLPPR5, IRF4, RUNX1, AKR1C3, HLA-DRB1, OR2B3, ATR, NLRP10, PBLD, PFKFB2, CLEC3B, MFF, TAF2, KCNAB3, CYP39A1, PTHLH, CYFIP1, TERB2, ERBB3, SARM1, PTPN1, SRD5A1, GDF11, STAT1, ZNF502, HOGA1, OR9A4, OR5M9, PTN, BBS5, RAP1B, PSME3, KEAP1, AGPAT3, NEUROD1, PTPN20, MYLK2, DVL2, PRRX1, FERMT2, FOXF1, FGF19, GTF2A1L, KNDC1, CDY2A, ADA, ATP2B2, TXK, HDGFL2, RIPK1, GDNF, PAK2, CHRM1, CCT8L2, CHRNA7, TNIP1, FLT3LG, EIF2AK1, SPRR2A, ISL2, PCSK2, DEFA3, SRSF5, AKR1E2, LIMK1, GNA15, KERA, HTR3A, PSMD6, HDAC9, GAP43, FOSL1, H3C12, SETDB2, LCOR, STX7, PSMB8, S100A9, EIF2S1, PAF1, STAT3, CACNB2, NLRP5, NME1, ASL, KEL, PRKCD, OIT3, PDE4B, ARPC2, PREX2, TRIM21, VTCN1, ANKRD17, CCDC66, RBM5, PTK2, PTPN6, BMP6, HTR2B, OR5M1, MTOR, FBN1, HLA-DQA2, CARMIL2, NDC80, SLC51A, GP9, SHOX2, CDC42BPA, CRYGD, HDAC2, LEFTY1, MAPK8IP1, VDR, ROBO2, EYA1, GALNT12, SKIL, AXIN1, NRXN1, GREM1, BCL3, CACNG7, SHC1, KLF13, TRAK2, MAD2L1BP, CHST6, ANG, TAC4, IGF1, PTGES, C5AR2, CCR2, FOXE1, CHMP3, SH3KBP1, IL23R, COX20, CATSPER3, ATP2B1, RPS6KA5, SRD5A2, MLN, CX3CL1, LRWD1, CLVS1, KLRC4-KLRK1, BHLHE41, PNPLA8, PLA2G2A, IGBP1, APC, PPP1R10, PGAP2, SNRPD3, TERF2, SYT3, SLC13A4, TGFB1, TXN, IKZF4, MOAP1, LOXL2, ALOX12, SOX9, XYLT2, AQP10, NLGN3, CDC42, CSF3, CASP1, DYNLRB1, GABRE, SLC46A2, BACC1, ELF4, ERFE, WASHC3, SAP130, TNFSF11, SACK1D, GSN, KCNB2, PAX8, PPP1R3B, CYFIP2, DCTN3, TGFB3, RAE1, CPT1C, TET3, IFIT3, ECI2, GPR183, GRN, VEGFA, RPS6KA4, ADAMTS1, ANPEP, WDPCP, TDG, CISH, GSTZ1, ANP32A, NLRP2B, CDK5R1, NDUFA8, MBD4, CARS1, RNF103, TMEM38B, IFNA14, WNT5A, HLA-DQA1, NOA1, CDK1, MSX1, SEMA7A, STC2, RAC2, PIK3CG, GPAA1, HSPA8, NOD1, CXADR, TBC1D22B, KDM4C, CD180, THOC2, TAF7, PPP2CB, OTUD7B, F13A1, DNAJB1, CAPN2, MAP1B, HCRT, ICMT, DSTN, ACTL6A, TRH, SCN8A, DUSP1, CETP, OSBPL8, CDK2, RPRD1A, TLL1, SCN1A, PDE6H, SMAD2, CCL2, PPM1A, H3C13, OR6N2, USH2A, ABCB11, RASSF1, CNOT12, EHD1, SNRNP200, UCP3, BLMH, YWHAZ, GNG2, TBC1D20, CROT, PDGFRB, XCL1, NRG1, RAB6A, CDH4, EEF2K, NXF2B, VCAM1, COX6A2, COLQ, RAPGEF3, CHRNA3, SRPK2, ATP5MC1, RARB, PCDH17, WAS, IL6R, HJURP, B9D2, PFKFB3, IGLL5, MFN1, CLIC5, DHX15, GRIA3, NEUROD2, PTH1R, TRIOBP, POLD1, AKAP17A, LYN, SIAH2, RAB15, RND2, BST2, VIPAS39, LRRK2, MCOLN2, NDUFS7, CIRSR, OR13C2, RAB21, NOX1, TRIM5, NISCH, KYNU, ARHGAP20, NUP155, FOS, TRIM13, TRPC6, ATP2B4, LEMD2, FGF13, PRELID1, DPCD, KCNS1, FUT3, RAC1, ST8SIA2, STX1A, SRPK1, EPOR, CORO1C, JAG2, TTK, ATG5, SKA3, RPL10L, CCDC39, ADIPOQ, UGT2B4, WASF1, PKD1, SLC25A30, DBN1, CD46, AXL, FLNB, AP1S3, ANXA5, NUFIP1, EDF1, ANKIB1, MED19, MAS1, MYH10, TUB, OR2T11, TEAD1, WNT7A, ICAM2, NPPA, SRR, ADSS1, PTCH1, LZTS2, KIF4A, TAF12, SNX29, DUSP14, SLC25A24, PLD1, KIF13B, DOCK3, IL6, RAB3IP, CENPO, UMODL1, CSNK1G1, CHRNA4, HCRTR1, RPL21, CALM2, TSPYL2, CUL4B, BCR, RGS17, GBP3, ADRA2B, CRIPTO, TP53INP2, OR6C2, SLC6A8, SLC25A42, PPP4R2, FBLN5, OAZ2, VPS35, SLC6A1, AOX1, ADCY7, NAF1, PDE3A, FOLR1, CYP26B1, BAZ1B, APTX, STK38, CPT1A, ORC3, MEGF8, SMAD3, ADGRB1, POSTN, IDS, GABPA, SIRT6, HMGB2, PTPN22, FGR, SPCS1, BCAN, RBPMS, USP13, SLIT1, PRKAR2B, CDCA5, SYTL4, HSP90AA1, SSTR5, CCNT2, NCKAP1, ERCC4, PLA2G6, HAL, S100P, EPS8, URI1, PSMB10, PIK3CA, IL1B, GCNT1, PDE4A, PPP2R5A, ITGA1, TUBGCP4, XRCC6, HAND1, TGFB2, RPS7, PIGT, RWDD3, IFIT1, DUOX2, BUB3, RGCC, BCL11B, PLEKHG4, SDC2, MAPRE1, CENPE, GRINA, PPP1CA, PARP2, TGM1, OCA2, PKN2, SPTBN4, RXRB, TP63, SLC8B1, SF1, COL28A1, PKIG, LTA4H, THBS4, SNX20, SLC8A1, KCNN2, PSMD10, CCL5, CATSPER4, SLC67A1, CHST13, BCL9L, KIF5C, UBD, TAAR5, SH3RF1, CCL26, PSMC1, ENPP3, NUDT7, SHB, SIN3A, NUMB, STAT5B, FGF23, CTSB, KLF2, TADA3, ZFP36L1, TNFRSF10B, SNX3, TRIM9, CPE, RPS27, MICU2, CAPZA1, CDHR1, KCNK12, SFTPB, KIR3DL1, IMPA2, BCL2L1, TRAPPC9, MUTYH, SLC39A8, JUN, ST14, DGKI, OPN1MW, LRRK1, IQSEC2, CPT2, PKD2, FAM20A, CALM1, ADNP2, SLC30A5, LPAR1, ARHGAP24, RPS6KB1, ALS2, VNN1
Column: pone.0200003.s006.txt--Unnamed_272

Genes (596): CDCA8, DDX3X, RAD51, GRIK3, RSPO3, CASP8, BCL2, NKX2-8, APC2, FLT3, UBA2, HES1, LAMTOR4, CCKBR, CORIN, ALX1, TKFC, PSMA2, ZNF426, OR10P1, H2BW1, RND3, SIRT4, ULK2, DVL1, MAP2K3, FGA, MCCC1, FOXB1, UTRN, PLCG2, IRF2, COPS5, CLK2, CXCR4, NUP43, MEIG1, TMEM129, OR2J3, TSPOAP1, NR0B1, CAT, CXCL6, DHTKD1, PLD2, KCNIP2, UCP3, ARFIP1, PICK1, CDK1, FCRL2, GLRX, ALDH1A2, SDF2L1, AGO2, APC, LTBP4, GEMIN4, DEFB103B, CUL4A, GALNT3, PBX3, MAP2K1, TNFRSF11A, TRAF6, RABEPK, SH2B2, PPP2R5B, SLC30A1, SCP2, SEMA3D, NDN, ATP11B, PDC, CECR2, TP53, HIPK2, PRKCH, ATXN7, SPTBN2, TNNC1, MIEF1, ANXA2, PCSK9, INHBA, SNX2, BRPF3, PIK3R1, EFNA1, GIT1, DIABLO, IL6, ASZ1, OR12D1, ATP6V1G3, PAX5, DUSP2, C3, EXOC3L1, ADCYAP1, CHRNB4, SRF, PTEN, TNFSF4, SMAD3, SCNN1B, NOL3, DNM3, NEDD4L, ETV5, GCH1, AMOT, UQCR10, SMYD3, SLC7A5, MSN, IL25, TBC1D20, RYR2, ATP6V0D1, OR10X1, GLI3, SYT17, KCNB2, THY1, AXIN1, F2RL1, LY96, TMOD1, CCL26, DLG2, PSEN1, DPYSL2, FLI1, TMEM38B, DNMT1, CCNB1, ARRB1, IKBKB, VAMP2, CDC73, ANLN, CATSPER1, PTPRA, PRR4, PLEKHH2, URI1, SLC46A1, TBC1D10A, POM121, E2F6, PAXX, SLC41A3, ENTPD5, CYP8B1, SFRP5, ABCB5, MUC5B, ABRAXAS2, GPR26, CUL7, PBX1, SLC17A5, SDC1, STX4, CHUK, ALDH5A1, REEP2, FMR1, TDRD12, TMED9, SOS1, ESPN, PSMC3, LIF, HINFP, APOA1, PEX13, NRN1, OTOF, CDKL2, PGLYRP1, ZBTB16, GPR6, LRP8, FGD4, RALGPS2, MYO9B, PROM1, ERBB2, GFRAL, TREM2, ALCAM, FSCN1, PSMB4, ENPEP, BNIP3L, TONSL, PSMD10, MYOG, ARID4A, TMF1, ETS1, NCKAP1L, OR4F3, CD2AP, IRAK1, MAP7D3, SOCS3, KCNC3, RSU1, MOV10L1, FCER1A, FGF17, ANO3, OAZ3, RNF139, MARK4, SAP18, GALNT11, PADI2, RAD1, ATF6, MRPL15, MYC, RUNDC1, MAPK1, HCK, TBC1D8, AOX1, H2AC13, PSMB8, SLC34A1, PEG10, ALS2, PTPN5, SESTD1, RAC1, EPS8L2, OR11A1, PFKFB4, SLC39A6, CACNB3, ACTN2, SIAH2, FLT3LG, WASL, BAIAP2, TOR1B, GOSR1, FBH1, AKAP9, CCR9, SYT1, CNTN2, C15orf62, DDX11, EDA, NLGN3, SRSF6, AAAS, SLC10A5, MECOM, HK2, DFFA, TAS2R20, NEDD4, RPL36AL, P2RY2, TPM1, MAPKAPK5, P2RX4, GRIK2, HPRT1, FGFR2, AKT1, HLA-DPA1, FNIP1, SPIC, TSPAN6, MBD1, ARL6IP1, SMARCA4, LTA4H, PAX2, ABI2, CSF1, TPGS1, ATP5F1B, CNTNAP2, EFHC1, OR6V1, DDX51, CCL21, GEMIN5, HLA-DQB2, PTGES2, HLA-E, UFD1, LRP2, CST4, NSUN2, PKD2L1, CSTB, SLC16A1, PINK1, CRTC1, INHBC, VAV2, RPL36A, NR1H3, ONECUT2, ASCL3, FAM168B, PSEN2, PLOD3, KCNA2, ABL1, LAMTOR5, JAG2, BRSK1, PARK7, ELANE, MTCL1, ACVR2A, HPGDS, APCS, EREG, STRADB, PTDSS2, NHEJ1, AKAP6, KL, NKX2-5, BGN, MGAT2, NCK2, DPY19L3, SLC11A1, CD46, RACK1, MARS2, RETREG1, AICDA, CAV1, FGF10, PF4V1, SOX18, HEG1, STRA6, SCGN, ACOT11, PDX1, PABPC1L, DUSP5, NOC2L, GCN1, SH3RF2, SGK2, TRIM9, ABCG4, HMGN5, E2F8, SLC25A6, SPDYA, RAB6B, PTH1R, CTSG, WHAMM, HNF4A, LUM, JUND, ANAPC1, LSM2, UBE2R2, MAP10, TCF4, FBXW8, IFNA17, CCL2, POLR2I, HNRNPD, TSPO, SCAMP1, SOX9, ALPK2, SMC6, GMPS, GNRH1, NRP2, PPP1R12B, RPL22, ATP2A2, SHCBP1L, PROX1, DBT, CXCL13, SLX4, MKKS, STK25, PSMC5, SETD6, TRIM6, ESR1, ZDHHC16, RIPK1, ANAPC2, DHX58, MTMR8, KIF15, RASGRP3, PIAS3, ADNP, ALDOB, SEC24A, BCKDHA, TSC1, NAA50, DCTN3, LIMD1, CTSK, RAB5A, SIX1, CDX4, BCL2L11, KCNG4, MARCO, RAB27B, HSPB1, CCR6, PSMA3, TWIST1, RPS7, PEA15, MSMO1, CD86, PAX7, ZFHX4, LRRK1, NLRP3, CHRNA10, CLEC3A, UBR2, RASGRP2, PSPH, DPM3, ITGA2B, ZCCHC17, RRAS, VPS25, DNAJB9, SLC1A3, PPL, ITIH4, COL1A2, CD81, BAP1, RALGAPA2, CASP5, BGLAP, PLEK2, TRHR, GEN1, FMN1, CCL8, SRP19, JAK2, DPPA2, LSM11, PRKCB, MOG, ARF1, UBB, LACRT, PLTP, HOGA1, PACRG, ARG2, NDEL1, NTRK3, RPS27A, PTK2, G2E3, PALS1, SLC5A12, PPCDC, VAMP7, CCL27, ALG10, FOXP1, CDK5RAP3, CACNB4, SLC50A1, SHROOM3, FGF22, RBM8A, CDK19, PRKD1, DNAAF1, WNT9B, DNAJC2, MATK, PDE7A, SKI, NF2, ANAPC7, TGFBR1, AP3D1, ATP6V0E2, AVPR1A, MSX1, SKIL, PNISR, DNAAF3, TUBD1, KCNJ15, NYAP1, CD244, OCSTAMP, RAD50, OR2T4, CYSLTR1, TPR, ERCC8, MYCBPAP, PIM1, SEMA3A, CAPN6, WNT5A, CDKL4, MAPKAPK2, ALDH6A1, DUX4, PRKN, TBL1XR1, BRAF, TCF19, PRKCA, DCAF13, KAT6A, MFNG, DBH, NR1H2, ITGB3, PPP1R7, DLG3, ARF4, NPVF, RAPGEF1, RND1, BANF1, PBK, CYP4F2, FOXC2, ZNF503, BIRC5, CA9, TAF7, PMEL, ADAM9, PITX2, GAS1, IL26, SLC17A7, RASA3, KCNB1, PXN, HFE, NOG, NRCAM, SLC34A3, PLEK, RPL18A, VCAM1, TRAPPC10, CNOT12, ABHD6, CCK, CD74, SHANK1, HCRTR2, USP2, SLC25A13, LRRC8E, PRKAG1, DCK, CADPS2, IL15, RSF1, ACTA1, NFIA, DEFB132, IRX2, GGTLC3, CLDN1, HYAL2
Column: pone.0200003.s006.txt--Unnamed_273

Genes (593): ACOT2, AASS, CCL5, RPL23A, GDF6, KCNQ4, LRRTM2, ADORA1, BCL9, LSM4, SCARF1, CAMTA2, SHH, GOLGA4, BNIP3, NCEH1, FYN, TIGAR, CCNG1, MAP9, ABAT, DDX42, P2RX3, POSTN, INHA, AQP5, GLRX, CCL17, NUAK1, RYBP, HLA-DRB5, GCFC2, MSH2, FEM1A, ERFE, SLC25A19, MRPS31, ADAR, IL7, GRAMD2B, PTGES2, NRG1, INPP5F, TENM4, OR10H3, IFNK, OXTR, DIO3, TUBGCP2, PLIN1, OR8D4, DAZL, TRPC6, IMPA1, PANX1, NUP93, DNM1, ATXN2, USP39, NLRP2B, INSIG1, FSTL3, AQP4, PTPRG, TIMP4, CYP4F2, ANXA5, NDUFA13, RAC1, ANAPC5, CORO7, FES, CCNL2, CDC42EP5, SDF2L1, CFH, GAS2L1, CLCN3, NEFM, CHST11, EGFR, CCK, KCNA5, SBDS, REEP2, TMOD2, CEP164, RAX, TSHB, PRKACA, CXCL5, C1R, TP63, NUP62, IFNE, CALM3, RPS11, PYCARD, CAPRIN1, MAST2, LEP, PIP4P2, NAPA, ITGA4, KPNA3, GDI1, YBX3, IGLL1, ZNF343, DSCAM, LRRTM1, RAB11FIP1, PLK2, HPSE, NFIC, HSPB1, ZBTB11, TBX5, GJD4, TRPC4AP, CDK5R1, NUP155, SLC35D2, PRNP, FOXA2, ARSH, AMER1, LRRC8E, SERPINE1, SOX4, SLC37A1, MAPK9, PPCDC, TRPV2, SRSF4, CD80, DGKI, ZNF593, HLA-DRB3, URI1, UGT8, PRKAR2B, DMD, CPE, PIK3R2, ADCY10, PCIF1, NR1H4, AMBRA1, MCOLN2, COX7B2, UMPS, VAMP8, TAOK1, PPP2R3A, TUBB2B, KLF4, KLHL17, PPP1R15A, FXYD6, APOA1, OR5T1, ATF1, RAB1A, NDC1, CHD5, YY1, UBE2N, SPP1, GPR21, KATNAL2, SPHK1, SATB1, CCKAR, PPP5C, PLXNB1, RARRES2, GMEB2, PTH, BBS4, PTPRK, SPAST, ITPR1, IL2, XRCC2, AP1G1, LYN, PDE5A, LGMN, SLC35F2, SUCO, FKBP6, PLK3, ZEB2, CASP14, STAT5B, RBPJ, STARD10, HSD17B8, PPIE, TEKT2, GRAP2, SEMA6D, APOOL, SLC25A23, ARID4B, ZFPM1, NOP10, SKP2, CAST, UQCRH, SPDYE2B, PIR, NR1D1, AARSD1, NDUFS4, PTPN5, FANCF, CD247, RP1, PKD1, KCNB2, RNPEP, PSMC5, SLFN14, SUPT5H, GPER1, EIF4EBP1, BLOC1S6, SEC24B, SERPINB10, POU4F2, MRPS18C, SLC22A4, PTBP2, TSPY4, NIPBL, OR14I1, SLC28A3, CREB1, HAPLN3, PPP1R1C, RPS9, BCL6B, TLR5, MRPL43, FGF10, CARD14, DUSP18, FERRY3, HNRNPA2B1, HCK, PTGER4, LRP5, FGF23, IBTK, PFKM, PHOX2A, CCR7, SLC41A3, CD14, ABI2, H1-6, DGKZ, TBC1D14, MAP4, ATL1, CDT1, CAPRIN2, ORM2, DOCK2, CDK1, ESRRG, FAS, CHSY3, IRS1, SNX19, CFL2, OTC, CRKL, SNF8, STARD3NL, CASP8, SNX9, ITGB8, INHBA, EGR1, MAPK8IP2, CDKN3, DOC2A, MITF, LRRTM3, EED, HTR2B, TTC21B, TAMM41, ZEB1, KCNJ8, PEX2, MAVS, PLAUR, NPY1R, TNFSF18, LMO7, ABL1, GJC1, NRAP, UCP3, ADD1, CPSF2, PPARG, MLYCD, CTSH, TIPRL, MRGPRF, FARSA, SPINK1, RAN, CD40, C2CD5, OLFM2, STAT2, SYNJ1, FXYD7, MAGI2, EREG, IPO7, OXCT1, OR4S1, S100A10, IL23R, ABCC8, HLA-DRB4, RAB12, CAPN3, PPP2R5C, EFNA2, ARID5B, FGF13, CFAP20, GGH, IFNG, NTF3, CAMK2A, REPS2, DAB2IP, PKLR, BBC3, ABCB6, CEP70, WNT9A, DIRAS3, RASA1, SOHLH1, NOX1, KPNA2, PSEN1, USP8, SLIT3, ENO1, CDKN1C, LBX1, SLITRK1, SMARCC2, OPRL1, ARHGAP4, GNL3L, SCRIB, SFRP2, MBD3, GPC5, BRAF, NOD1, BMP4, NPHP3, ABCG5, CHMP4B, TAS2R1, PRR7, SLC7A11, KIF14, DSG1, SOX18, OR2H1, EPHA2, CYP1A2, PSME1, GDI2, GGA2, MYO3B, UPF1, SF3B1, HFE, FMN2, OR4X2, PLXNC1, TLR6, TAL1, RNF180, TFAP2A, PTPN3, AVIL, KCNJ12, NME1, COX6A2, ADRA1A, FEZ1, OR4E2, PCNP, ADAM8, NOAZFP, IDI2, ERAP2, H3C4, PDGFRA, PSMD4, KHSRP, PLK1, KCNH4, KMT2E, ACACA, RUFY3, CCNE2, VWA1, SAMM50, LRP6, OR14J1, OR6K2, CCR1, ZNF35, GRIN2A, RALGPS1, HCST, WARS1, NF1, MEF2C, KEAP1, TBC1D10C, MYBPC1, LIF, LRPAP1, YIPF2, CALM1, ITCH, SEMA4C, KCNJ4, BCAP29, DMTN, PDGFA, DKKL1, PLLP, MRPL58, ODAM, STRADA, SMARCAL1, PARK7, PALLD, FGA, NOTCH1, PSMB9, EIF2AK1, HK3, GRIK2, NOTO, RPL35A, SMAD4, VCL, PRKCB, PER1, NES, MEGF10, RAP2A, PECAM1, ARHGAP1, NUP153, SEMA4A, ZFYVE9, OR5H2, CPNE5, PLD1, IL27, TPCN1, CXADR, UHMK1, PLA2G1B, PIK3C2A, DNASE2, TGFBR1, SLC13A5, FN1, SYTL4, OR10A4, EFNB3, CHGA, XIAP, PIK3R4, PTH2R, ZNF280D, BTN3A1, CHN1, RAB2B, MARVELD3, MAPK8IP1, DBF4B, PARM1, EIF6, BMP2, EIF2S3, SRP68, CD83, GPM6B, PTPN22, IFT54, SLC11A1, UBB, SHC2, SUPT3H, GNL3, CD8A, NDUFAB1, SLITRK6, LCN1, TLR4, KIF4B, P2RX7, LPL, SYK, EGF, ITGB4, GORASP1, HES1, GSK3B, PSMC3, SFPQ, SRC, EXT1, GCNT1, LRP2, MZT2A, USP51, KCNU1, RFWD3, PRKACB, DLG2, F2, TAOK3, GABRG1, AXIN1, AKR1C1, SLN, CASK, CDH13, MAPK1, NPHP1, MKS1, PIK3R1, LYVE1, HOXC13, PKNOX1, RNF6, TP53, QPRT, OR13C9, EPHA5, TGFB1, CLCN7, FGF2, TICRR, FERMT3, GNAI1, KDF1, ATP2B4, LHX1, OPA1, ADCY5, COP1, RIN1, TDP2, NPEPPS, PDCD6, POLRMT, MAP3K7, IGBP1, PLCB4, MED24, BAK1, MYD88, PHEX, PICALM, DGUOK, SFRP4, ARL6, ADD2
Column: pone.0200003.s006.txt--Unnamed_274

Genes (586): BBS7, PDGFA, TSHR, NFATC2, AKR1B1, KIF26A, VRK1, TRPM1, CHRNA7, FOXO4, CSF2, RNF113A, TGFB3, SLC5A4, RBM22, LYPLA1, TREM2, AXIN2, SRGAP2, SLC8A1, PRKCZ, CXCL16, RPS6KB1, ARHGAP45, TWF1, FBLN1, SP110, SMARCAD1, ERC2, GLUL, CACNB1, SHROOM2, SLC25A32, CDH3, GRM1, SRD5A1, LIX1L, NAT10, PSMC3, SLAMF1, RAB10, UBE4A, DEFB125, TPP1, KCNA3, SLIT2, BMP6, PRKDC, UBE2A, APBB2, PSMD4, BMI1, POC1B, OR1N2, OPRL1, USP6NL, MICU1, COX18, ESPL1, HAUS2, NEFL, PDCD10, ANLN, RGN, ASCL1, GATA3, CASP8, GLS2, NDUFS2, SLC25A25, LIF, PIP5K1C, DZANK1, SCN9A, OBSL1, MZT1, NCBP1, HORMAD1, PBLD, REST, KLHL17, STAB1, HSD17B10, ZAP70, BAIAP2L1, PSAP, STRA8, LRP8, NRG1, TDRD7, CHST3, STS, ALKBH3, MAGED1, IL33R, SH2B3, DEGS2, TAS2R38, IGFBP6, TNFSF13, NABP2, EGFR, RABEPK, RGSL1, ERCC4, KCNJ1, KIRREL3, SMAD7, KIT, PI16, RELB, BIRC5, CHAC1, CREBBP, RARA, CXCR4, CCL19, PKIA, WHAMM, BABAM1, ADHFE1, EHD2, ATP5MGL, MCOLN2, WNT1, CRX, BCL2L1, ATP6V1A, OR10H3, PTK7, HSP90AB1, ADD2, BCL3, SLC19A1, CTNND1, DDX47, ESR2, MLXIPL, RBM18, NAA40, HTR2B, TMEM131L, DYNLRB1, TBL1XR1, NAPRT, AKAP8L, NR1H4, CYP27B1, WAS, DEDD2, GLRA3, TRPC4AP, GIT2, SPARC, STING1, LLGL1, SLCO1B1, HSPA4, SLC37A2, AGER, SLC22A25, TUBB, GMEB1, SLC38A5, PLAT, INHBB, CDC42EP1, PLEKHA8, KLHL42, NUDT1, NME1, OR10Z1, ENG, CUL2, ARRB1, TSLP, ORAI1, APOBR, TRAF6, FGF1, TBR1, NF2, IL20RB, CACFD1, GAA, RUFY3, KCNC1, CORO1A, CYP24A1, CDH10, GNMT, EPHB2, PIK3CD, DGAT2, CPEB2, DGKZ, PBX1, MAFB, NPTX2, FLRT3, HSD17B1, HMGA1, P2RX1, NEUROD1, OR8J2, CTHRC1, PHACTR2, TBC1D5, FAU, RPL31, CCDC78, MEN1, ROCK2, CA2, GREM1, ACHE, HSPD1, LRFN5, ERBIN, ABCG8, MTSS1, UBC, RGS2, SOX9, LEPR, CLASP1, IL2, AIF1, HEY1, CCNA2, TPTE2, EP300, ABHD12, PIK3R6, IL10RB, LRRC8D, TNNI3, B4GALT1, INSR, MINK1, GALNT15, MFAP2, CRYBA1, CCNB1, SEH1L, ZNF304, AIM2, AP2B1, XYLT1, TAB1, NOBOX, CHRNE, APOB, MAFG, FN1, GUCY2F, CCDC22, UST, CDC37, PRDX3, IFRD1, SLC39A3, POLE3, TERF2IP, SLC36A1, CLOCK, SARM1, FBP2, PTPRN2, BHLHE40, COX11, MAPK1, KIF14, MUSTN1, SNRPC, DOCK11, FBXO43, FOXP3, IFNA16, MRPL24, CEP162, DYNLT1, LRTM2, ADAM10, BCL2L11, PPP1R1B, SUV39H2, DENND1B, STAT5B, APOBEC3C, DRC1, SRP72, EBI3, TNFSF4, USH2A, BRCA2, GABRD, XCL2, EDN3, TP63, OR10K2, CIMAP2, NFKB1, PGAM4, NSUN3, H2AB2, CCL4, NCAPD2, RPSA, SHC1, ABCA12, SORBS2, TRAF7, HARS1, PLK2, MAPK3, GTF2H2, ALG8, OCRL, BCL2, CD180, TP53INP1, MAOA, MRPL47, EID2, TOP1, COL16A1, RIPK2, RPL24, OR4D1, SLC16A8, PDE9A, VPS4B, BCL2L12, UBA52, STEAP1, RSPH4A, DGKI, PKHD1, WNT4, LPAR1, DLG1, HOXD10, KIF1B, EGR1, IL12B, IL17RD, ABCD3, ARCN1, WFIKKN2, SMYD3, ADAM9, UNC45B, FKBP4, USP42, SPN, HDAC3, RNF103, ODC1, MYOCD, ERCC6L, PAX8, HSD11B2, SAMD8, FERMT3, ELOVL3, AHI1, APOA2, VASH1, KIF19, PSMB4, SKI, POLR1E, CRYGS, DISP1, NCK2, DERA, ASRGL1, RNPS1, ATP6V0C, ABCB8, ARHGEF5, ARID5B, ARC, NDUFB4, DVL2, PHOX2B, FGF8, DCLK2, SERPINE2, PHB1, GABRE, NIP7, PDE3A, RARG, BMP5, FMN1, UCN2, OR10C1, DOCK3, PRKD1, HRG, ALDH5A1, ANXA11, POU4F2, H4C16, F2, PFN2, ACTR2, TACSTD2, FUT7, CSTL1, RET, ATP2A2, UBE2I, FGFR1, PKD2, SH2D1B, PRKN, ADGRB1, MCOLN3, SLC38A7, ENPEP, H2AX, PIGC, ATP1B1, IFT74, COL3A1, SLC25A44, CD8B, HMGB1, FEZ1, PTGDR, NSMAF, TENM2, GNG8, UGT1A9, MICAL2, DBN1, NOP58, SLC24A1, CNIH2, CTDNEP1, PPP6R1, SYTL5, FOXC2, IL17RA, ZNF557, CYP17A1, PALLD, ECE1, KCNJ2, PPP2R5D, CHIA, HIP1, SEMA3D, TNFAIP3, BAD, SWAP70, MKS1, RRH, CTNNB1, PDC, CXCL10, ADGRV1, VANGL2, STX3, SPNS2, SOCS5, CPNE3, GRAP2, CARF, GCK, NLRP12, RAB9A, ACTL6A, ARFIP1, KCNQ2, NOTCH3, EHHADH, ELF3, MRPL57, WNT3, FABP5, KBTBD3, H3C1, NFKBIB, PKD1, TAC1, LGALS12, SLF1, GALNT1, PLA2G4A, TNIP2, SLC5A6, PRSS21, ROBO3, HLA-E, DYNC1LI2, KDM6B, PLSCR3, GNRHR, SOX10, CD1D, SEC24A, DNAH11, SLC25A12, SYT1, CD3D, VNN2, KNL1, RELA, TNFSF11, RIN1, RPLP1, P2RY2, SYT11, PSMD8, HGF, DHX35, FRS2, BMP2, HKDC1, ETS1, KATNAL1, IFNA17, CDKN1A, MYPN, SIX5, GRIN1, ACVRL1, PLTP, CSNK1E, CYB561A3, NR4A2, MID1, ACTG2, ATP6V1E1, IQGAP1, FGFR2, UTS2, OR10G3, BLNK, HLA-C, VPS54, USPL1, H2BC14, KCNA1, SRPX2, NFE2L2, ERN1, TMED1, OR5AS1, TNFSF15, H4C11, ATG9A, PKDCC, RPS27A, RORA, POU2F2, RIMS2, PLP1, NLRP14, CD24, SLC26A6, PGM5, BANK1, HLA-DQB1, DDR2, EFNA3, CSF2RA, PTPRC, CD63, CCN1, ABCG2, GADD45A, HCK, PRKAR2B, PPP2R5C, TLR4, SNPH, ST3GAL4, DNAJC19, CHDH, FRMD7, TWIST1
Column: pone.0200003.s006.txt--Unnamed_275

Paper: PMC6049916 (part 79 of 145)
